Paper: PMC3428308
Gene lists read by software from the paper's tables and supplementary files (Rummagene). Names were converted to human gene symbols, whatever the organism studied; row order is not kept.

Column: pone.0044053.pdf-0-Unnamed_0
Genes (7): LDLR, MBTPS1, MBTPS2, PER1, SCAP, SREBF1, SREBF2
